Gene lists read by software from the paper's tables and supplementary files (Rummagene). Names were converted to human gene symbols, whatever the organism studied; row order is not kept.

Genes (6): PDLIM4, MPZL2, COL8A2, MET, FN1, CLDN10
Column: ijgm-18-1463.nxml-Table_1-Gene_Name

Paper: PMC11921796
